Paper: PMC4741854
Source: Rummagene, which extracts columns of genes from supplementary tables. Genes are given as human symbols even where the study used another organism, and not in the table's order.

Column: oncotarget-06-39676.nxml--Gene_symbol
Genes (23): ADHFE1 ALDH1A2 ANGPTL1 BCL2A1 CDO1 CST1 CXCL8 DEFA6 DPP6 G0S2 HAND2 HCAR3 IL1RN MAGEA1 MAMDC2 MMP1 MT2A OGN SERPINA5 SFRP2 SIX1 SLC25A27 TNFAIP6
